Paper: PMC12686231
Source: Rummagene, which extracts columns of genes from supplementary tables. Genes are given as human symbols even where the study used another organism, and not in the table's order.

Column: 12551_2025_Article_1346.nxml-Table_1-Antigen
Genes (17): IL6 CD38 IL5 PCSK9 ANGPTL3 IL17RA C5 TNF IL13 IL2 TSLP IL17A ERBB2 VEGFA IFNA1 CD4 IL4
